Paper: PMC9531256
Source: Rummagene, which extracts columns of genes from supplementary tables. Genes are given as human symbols even where the study used another organism, and not in the table's order.

Column: Table_1.docx-0-Gene
Caption: patient with acute disseminated encephalomyelitis (ADEM) known to be without any such variants ( **Supplemental Table 1**)  Click here for additional data file
Genes (7): IFIH1, STING1, PRF1, NLRC4, LYST, XIAP, ADA2
